Paper: PMC5630028 (part 3 of 4)
Gene lists read by software from the paper's tables and supplementary files (Rummagene). Names were converted to human gene symbols, whatever the organism studied; row order is not kept.

Column: supp_gr.220533.117_Supplemental_File_S5_TP53-regulated_gene_classes.xlsx-Sheet1-Unnamed_18
Caption: Supplemental Material
Genes (527): AARS1, ABHD11, ABR, ACADVL, ACIN1, ACO1, ACOT7, ACSL1, ACTN1, ACTN4, ADD1, ADGRB2, ADH5, ADRM1, AHCYL1, AIFM1, AKR1E2, ALDH16A1, ALDH7A1, ALDH9A1, ALDOA, ALDOC, ALG1, AMH, ANAPC2, ANAPC4, ANGPTL4, ANKHD1-EIF4EBP3, ANKLE2, ANKRD10, ANXA6, AP1B1, AP1M1, AP2A1, AP2A2, AP3D1, AP4M1, APLP2, APOBEC3B, APOLD1, APP, ARCN1, ARHGAP45, ARHGEF1, ARHGEF16, ASMTL, ASNS, ASRGL1, ATG4B, ATP1A1, ATP1A3, ATP2A3, ATP2C2, ATP5F1A, ATP5F1B, ATP6AP1, ATP6V0A2, B3GLCT, BAG3, BANP, BAZ1A, BRAT1, BRD1, BRF1, BSG, BTD, C1QL1, C1orf35, C2CD4C, CACNA2D2, CALML4, CANX, CARD10, CASKIN2, CASP3, CAT, CAVIN3, CBX5, CC2D1A, CCAR1, CCDC14, CCDC22, CCDC82, CCDC9, CCP110, CCT7, CD81, CDK11A, CDK5RAP1, CDK5RAP3, CDKN1B, CDKN2D, CENPP, CENPT, CEP152, CEP89, CFAP119, CHD5, CHKA, CKB, CLIC3, CLIC4, CLPTM1, CLSTN1, CLU, CNN2, CNOT3, CNTLN, COCH, COG4, COL6A1, COL6A2, CPNE1, CPSF1, CPVL, CREBBP, CSPG5, CSPP1, CSRP2, CSTF3, CTDP1, CTNNB1, CTNNBL1, CTSA, CTSV, CWC22, CYP51A1, DAPK3, DCTN1, DDX17, DHCR7, DHRS2, DHX16, DHX34, DHX37, DHX38, DMAP1, DMBX1, DNAJA2, DNM2, DPF2, DPP3, DPYSL5, DUSP9, DVL2, DZIP1L, EAF2, ECM1, EDARADD, EDC3, EDC4, EEF1A2, EEFSEC, EEPD1, EGR1, EHBP1L1, EHD2, ELOVL3, ENDOG, ENO1, ENO2, EPHX1, ERFE, ERO1A, ESYT1, FAAH, FAM161A, FAM171A2, FAM81A, FANCL, FANCM, FARP1, FBLN1, FBXO21, FDFT1, FERRY3, FLII, FMNL3, FOXA3, FOXJ2, FSCN1, FXYD6, FZD1, FZR1, GAA, GAK, GALK1, GALNT12, GAPDH, GATA6, GBA1, GDA, GFI1, GLUD1, GLUD2, GLYR1, GNB1L, GOT2, GPAT2, GPATCH1, GPI, GRN, GSDMD, GSN, GTF2IRD1, GUSB, H2BC13, HACL2, HADH, HAPLN3, HDAC1, HDGFL2, HEXB, HGS, HIP1, HLTF, HMGN5, HNRNPC, HNRNPK, HNRNPU, HOOK1, HR, HSF2, HSP90AB1, HSP90B1, HSPA1A, HSPA1B, HSPB1, IDH1, IDH2, IER2, IGFLR1, IL22RA1, IMMT, INAFM1, INF2, INSIG1, INTS1, IRF7, IRX3, ITGA7, ITPRIP, KANK2, KHDC4, KHDRBS1, KHDRBS3, KHK, KISS1R, KLHL22, KLHL25, KLHL26, KRT18, KRT8, LAMP1, LAMP2, LDHB, LETM1, LGALS3BP, LIG1, LIME1, LLGL2, LOXL2, LPCAT2, LRP11, LRRC26, LRRC46, LRRC47, LRWD1, LSM14B, LSR, LSS, LUC7L, LUC7L2, LUC7L3, LYPD6, MACROH2A2, MAGT1, MAP4, MAPK15, MCM3AP, MDH1, MED16, MED25, MED27, METTL17, METTL3, MFN2, MICB, MMP15, MNX1, MPP1, MPP2, MROH6, MSANTD2, MSMO1, MUTYH, MVD, MVK, MYO1C, NAGA, NCBP3, NCKIPSD, NELFA, NES, NFKB1, NHLRC3, NIBAN1, NOSIP, NOTUM, NPAT, NPIPB5, NPNT, NRBP1, NRDC, NSUN5, NUCB1, NUDT1, NUDT8, NUMA1, NUP210, NXPH4, OAT, OGDH, OLFML2A, OSBPL11, OVOL2, P3H3, P4HA1, P4HA2, P4HB, PALM3, PANK4, PCSK9, PDHA1, PDIA3, PDIA6, PDK3, PDLIM3, PDLIM7, PEPD, PEX6, PFKL, PGD, PGK1, PGM2, PI4KA, PIAS1, PIEZO1, PIGK, PIGU, PKM, PLCB3, PLCE1, PLCG1, PLEKHH3, PLIN2, PLOD1, PLOD2, PLRG1, PMF1, PMM1, PMPCA, PNKP, POLRMT, POR, POU2F1, PPIL4, PPP1R18, PPP2R1A, PPP2R1B, PPP6R1, PRKCSH, PRMT7, PRPF3, PRPF38B, PSAT1, PSMD2, PSPC1, PTGR1, PTTG2, QSOX1, RADX, RAP1GDS1, RASSF7, RBM14, RBM28, RBMX2, RCC2, RCCD1, RDM1, REEP1, REEP4, RELL1, RFX1, RHBDL3, RHEBL1, RNASE1, RNASEH2C, RNF40, RNH1, RPN2, RPS15, RRN3, RSBN1L, RTEL1, RUVBL2, S100PBP, S1PR5, SAFB2, SAP130, SCAF4, SCML2, SDHA, SERPINB9, SEZ6L2, SF3A3, SFI1, SFSWAP, SGCB, SGCE, SIX2, SLC12A2, SLC16A3, SLC1A4, SLC25A1, SLC25A10, SLC25A40, SLC27A2, SLC27A3, SLC37A4, SLC38A12, SLC38A3, SLC3A2, SLC6A17, SLCO4A1, SMAD4, SMARCC2, SMU1, SMYD4, SNRNP70, SNX8, SOAT1, SORT1, SP1, SPAG9, SPINT1, SQLE, SREBF1, SREK1, SRGAP2, SRP54, SRR, SRRM1, SRSF1, STIM1, STOX1, SWAP70, SYCE2, SYTL4, TADA1, TAF1A, TAOK2, TARDBP, TARS1, TBC1D15, TBL3, TCF25, TCIRG1, TECR, TENT4A, TERT, TFAP4, TGFB1I1, TLCD4, TLX3, TMEM121, TMEM161A, TMEM187, TMEM214, TMEM41B, TMEM81, TPBG, TPR, TRAP1, TRIM11, TRMT1, TSEN34, TTI2, TUBA4B, TUBB2B, TUBB4A, TUBD1, TXNDC16, UBA1, UBB, UHRF2, UNC45A, UPF1, UQCRC1, URGCP, USP11, USP43, USP5, VARS1, VASN, VGF, VPS45, VPS52, WDR1, WDR18, WDR54, XAB2, XRCC4, XRCC6, YBX1, YTHDC1, ZBED8, ZC3H3, ZDHHC13, ZIC2, ZMPSTE24, ZNF230, ZNF316, ZNF326, ZNF703, ZNF775, ZSWIM9

Column: supp_gr.220533.117_Supplemental_File_S5_TP53-regulated_gene_classes.xlsx-Sheet1-Unnamed_20
Caption: Supplemental Material
Genes (7): EME1, FAU, HAUS8, MRPL14, RRM1, TIMM21, XPO5

Column: supp_gr.220533.117_Supplemental_File_S5_TP53-regulated_gene_classes.xlsx-Sheet1-Unnamed_21
Caption: Supplemental Material
Genes (1609): AAAS, AADAT, AAMP, AARD, AASDHPPT, ABCE1, ABCF2, ABCF3, ACD, ACOT4, ACP2, ACTL6A, ACTL8, ACTR5, ADAM11, ADCY3, ADD3, ADIPOR2, ADISSP, ADM5, ADSL, ADSS2, AFG3L2, AGPAT5, AHCTF1, AHRR, AHSA1, AIF1L, AIFM1, AIMP2, AK2, AKAP5, ALDH18A1, ALDH9A1, ALG1, ALG3, ALG5, ALG8, ALKBH2, ALMS1, ALYREF, AMH, ANAPC1, ANAPC5, ANAPC7, ANKRD28, ANKRD39, ANKRD52, ANLN, ANP32A, ANP32B, ANP32E, ANTKMT, ANXA5, ANXA6, APEH, ARAP1, ARHGAP11A, ARHGAP19, ARHGAP33, ARHGAP39, ARHGEF1, ARHGEF19, ARHGEF25, ARHGEF26, ARHGEF39, ARL13B, ARL2, ARL6IP1, ARL6IP6, ARMC6, ARRB2, ASF1B, ASPHD1, ASPM, ASRGL1, ASXL1, ATAD2, ATAD3A, ATAD3B, ATF5, ATG3, ATIC, ATP13A1, ATP1B3, ATP5F1B, ATP6V0A2, AURKA, AURKAIP1, AURKB, B4GALNT1, BAG2, BAHCC1, BARD1, BAZ1B, BCAT2, BCCIP, BCL2, BCL2L12, BCL7C, BCLAF1, BCS1L, BDH1, BEND3, BIRC5, BLM, BMP4, BMS1, BNIP1, BOP1, BORA, BRAT1, BRCA1, BRCA2, BRCC3, BRD8, BRI3BP, BRICD5, BRINP3, BRIP1, BRIX1, BUB1, BUB1B, BUD13, BUD23, C12orf57, C19orf81, C1GALT1C1, C1QBP, C1QL4, C1orf159, C1orf35, C1orf56, C21orf58, C2CD4C, C2orf81, C4orf46, C5, C5orf34, C6orf136, C8orf33, C9orf40, CACYBP, CAD, CALML4, CAMK2N2, CAND1, CARHSP1, CARMIL2, CASP8AP2, CBR1, CBX1, CBX2, CBX3, CBX5, CCAR2, CCDC137, CCDC15, CCDC150, CCDC18, CCDC28B, CCDC34, CCDC74A, CCDC78, CCDC85B, CCDC86, CCHCR1, CCM2L, CCNA2, CCNB1, CCNB2, CCNE2, CCNF, CCP110, CCSAP, CCT2, CCT3, CCT5, CCT6A, CCT7, CCT8, CD320, CDC123, CDC20, CDC25A, CDC25B, CDC25C, CDC42EP2, CDC45, CDC6, CDC7, CDCA2, CDCA3, CDCA5, CDCA7, CDCA7L, CDCA8, CDH24, CDK1, CDK10, CDK2, CDK4, CDK5RAP2, CDKN2C, CDKN3, CDT1, CDV3, CEBPZ, CENPA, CENPE, CENPF, CENPH, CENPI, CENPK, CENPL, CENPM, CENPN, CENPO, CENPQ, CENPU, CENPV, CENPW, CEP15, CEP152, CEP192, CEP295, CEP41, CEP55, CEP57, CEP57L1, CEP72, CEP78, CEP85, CERK, CETN3, CFAP119, CFAP20, CFAP298, CFAP45, CGAS, CGREF1, CHAC2, CHAF1A, CHAF1B, CHCHD10, CHCHD6, CHD1, CHD1L, CHD4, CHDH, CHEK1, CHERP, CHN1, CHORDC1, CHPT1, CHRNA5, CHTF18, CIBAR1, CINP, CIP2A, CISD3, CIT, CKAP2L, CKS1B, CKS2, CLASRP, CLCN2, CLDN7, CLN6, CLPP, CLSPN, CMC2, CMSS1, CMTR1, CNDP2, CNIH2, CNOT9, CNPY3, CNPY4, CNTRL, CNTROB, COCH, COL12A1, COL9A2, COLGALT1, COMMD4, COPRS, COPS3, COQ3, CPAP, CPNE2, CPSF3, CREB3L4, CS, CSE1L, CSPG5, CSPP1, CSTF2, CTCF, CTNNAL1, CTPS1, CTSC, CTU2, CTXN1, CWF19L1, CXCL12, CXXC1, CYC1, CYCS, CYP2J2, D2HGDH, DARS2, DAZAP1, DBF4, DBF4B, DCAF1, DCAF13, DCAF15, DCDC2, DCK, DCLRE1A, DCLRE1B, DCPH1, DCPS, DCTPP1, DCXR, DDIAS, DDX10, DDX11, DDX18, DDX20, DDX21, DDX23, DDX24, DDX27, DDX28, DDX39A, DDX42, DDX46, DDX51, DDX55, DDX56, DEK, DEPDC1, DEPDC1B, DERA, DFFA, DGKE, DHFR, DHODH, DHRS13, DHTKD1, DHX15, DHX33, DHX37, DHX9, DIAPH1, DIAPH3, DIMT1, DIS3L, DKC1, DLAT, DLGAP5, DLL1, DLX1, DMBX1, DMC1, DNA2, DNAAF3, DNAAF5, DNAJA3, DNAJC10, DNAJC11, DNAJC9, DNLZ, DNMT1, DNMT3B, DNPEP, DOK1, DONSON, DPAGT1, DPF1, DPH7, DPY19L1, DPYSL2, DPYSL5, DSCC1, DSG2, DSN1, DTL, DTNBP1, DTYMK, DUS3L, DUSP2, DUSP9, DUT, DVL2, DYNC1LI1, DYNC2I2, E2F1, E2F2, E2F8, EBNA1BP2, EBP, EBPL, ECI2, ECT2, EDC4, EEF2KMT, EFHD1, EFNA3, EFTUD2, EHMT2, EIF2B3, EIF2B5, EIF2S1, EIF3B, EIF4A3, EIF4E, EIF4G1, EIF5A, EIF5AL1, ELAC2, ELOA, ELOVL5, ELOVL6, ELOVL7, ELP1, ELP5, EMC1, EMC8, EMC9, EMG1, EML3, EML4, ENDOG, ENO1, ENO2, ENOPH1, ENOSF1, ENTPD2, EPB41L2, EPCAM, EPHA7, EPOR, ERAL1, ERCC6L, ERI3, ERLIN1, ERP29, ESAM, ESCO2, ESF1, ESPL1, EWSR1, EXO1, EXOSC2, EXOSC5, EXOSC8, EXOSC9, EZH2, F12, FAAP24, FAM111B, FAM124A, FAM133A, FAM161A, FAM216A, FAM234B, FANCA, FANCC, FANCD2, FANCE, FANCG, FANCI, FANCL, FANCM, FARSA, FARSB, FASTKD2, FASTKD4, FBL, FBP1, FBXO17, FBXO4, FBXO5, FDX2, FEN1, FGD1, FGFR1, FGFR4, FGFRL1, FH, FHL1, FHOD1, FIGNL1, FIP1L1, FIRRM, FJX1, FKBP11, FKBP4, FKBP5, FLT4, FMNL3, FN3KRP, FNDC10, FOXM1, FOXRED1, FOXRED2, FPGS, FREM2, FSD1, FUBP1, FUS, FZD4, FZD9, G2E3, GADD45GIP1, GAL, GALK1, GALNT12, GALNT14, GALNT16, GANAB, GAR1, GART, GAS2L3, GCAT, GCDH, GCN1, GDAP1, GEMIN2, GEMIN4, GEMIN5, GEMIN6, GEN1, GFI1, GFRA1, GFUS, GGCT, GGH, GIGYF1, GINS1, GINS2, GINS3, GINS4, GLA, GLB1L2, GLMN, GLOD4, GLRX5, GMNN, GMPS, GNAZ, GNB5, GNL1, GNL3, GPATCH4, GPER1, GPI, GPN3, GPR137C, GPR19, GPRC5B, GPRIN1, GPSM2, GPX8, GRK6, GRPEL1, GRWD1, GSC, GSTO1, GTF2H4, GTF3C1, GTPBP3, GTPBP4, GTSE1, H1-0, H1-10, H2AC20, H2AX, H2AZ1, HABP4, HACD3, HACL2, HAGHL, HASPIN, HAT1, HAUS1, HAUS2, HAUS4, HAUS5, HAUS6, HAUS7, HCFC1, HDAC2, HDGF, HDHD5, HEATR1, HEBP1, HELLS, HEXIM2, HEY2, HHEX, HIP1, HIRIP3, HJURP, HLTF, HMCES, HMGB1, HMGB2, HMGB3, HMGN2, HMGN3, HMMR, HNRNPA2B1, HNRNPAB, HNRNPC, HNRNPD, HNRNPDL, HNRNPH3, HNRNPK, HNRNPM, HNRNPR, HNRNPU, HNRNPUL2, HOXC11, HOXC6, HOXC9, HPDL, HPRT1, HPSE, HROB, HSD3B7, HSP90AA1, HSP90AB1, HSP90B1, HSPA13, HSPA14, HSPA1A, HSPA1B, HSPA2, HSPA8, HSPA9, HSPBP1, HSPD1, HSPE1, HSPH1, HTATSF1, HYLS1, IARS2, ICA1L, ICAM3, IFRD1, IFRD2, IFT25, IGFLR1, IGSF8, IL17RB, ILF2, ILF3, IMMP1L, IMP4, IMPA2, INAFM1, INCENP, ING5, INO80E, INTS10, INTS13, IPO4, IPO9, IQCC, IQGAP3, IRF3, IRX3, ISOC2, ISY1, ITGA2B, ITGB3BP, ITPK1, ITPKA, ITPR3, IVNS1ABP, JADE1, JADE2, JAG2, JPH1, KAT2A, KATNAL1, KBTBD11, KCNIP3, KCNJ2, KCNJ3, KCNJ8, KCNK2, KCNK5, KCNS3, KCTD15, KCTD3, KDELR3, KDM1A, KHK, KIAA0586, KIF11, KIF14, KIF15, KIF18A, KIF18B, KIF1A, KIF20A, KIF20B, KIF22, KIF23, KIF24, KIF26A, KIF2C, KIF4A, KIF4B, KIFC1, KLHDC4, KLHL13, KNL1, KNOP1, KNSTRN, KNTC1, KPNA2, KPNB1, KREMEN2, KRI1, L2HGDH, LAP3, LARS2, LAS1L, LBR, LEO1, LHX2, LHX4, LIAS, LINGO1, LMNB1, LMNB2, LOXL3, LRP8, LRR1, LRRC20, LRRC26, LRRC3, LRRC42, LRRC45, LRRCC1, LRSAM1, LSG1, LSM5, LSM6, LSM8, LTV1, LYAR, LYRM4, MAD2L1, MAGEF1, MAGOH, MAGOHB, MANEA, MANEAL, MAP1A, MAP1S, MAP2K6, MAP3K6, MAPK9, MAPT, MASTL, MAT2A, MATK, MATR3, MBNL1, MCM10, MCM2, MCM3, MCM4, MCM5, MCM6, MCM7, MCM8, MCMBP, MCRIP2, MCUB, MDC1, MED30, MELK, METAP1, METTL1, METTL16, METTL3, MIIP, MIS18A, MIS18BP1, MIX23, MKI67, MKKS, MLH1, MLKL, MMP16, MMS22L, MND1, MNS1, MNX1, MPHOSPH9, MPP2, MPZL1, MRM1, MRM3, MROH6, MRPL11, MRPL12, MRPL15, MRPL16, MRPL17, MRPL18, MRPL19, MRPL2, MRPL21, MRPL22, MRPL24, MRPL3, MRPL35, MRPL37, MRPL38, MRPL4, MRPL51, MRPL55, MRPS11, MRPS12, MRPS15, MRPS2, MRPS23, MRPS25, MRPS26, MRPS27, MRPS34, MRPS35, MRPS6, MRTO4, MSH2, MSH6, MT1X, MTARC1, MTBP, MTERF3, MTERF4, MTFP1, MTFR2, MTHFD1, MTMR4, MTR, MTRFR, MUC1, MUTYH, MXD3, MYB, MYBBP1A, MYBL1, MYBL2, MYEF2, MYO19, MYO1C, MZT1, NAA10, NAA15, NAA38, NAE1, NAF1, NAGA, NALF2, NANS, NARS2, NASP, NAT10, NAT14, NAXE, NCAM2, NCAPD2, NCAPD3, NCAPG, NCAPG2, NCAPH, NCAPH2, NCBP1, NCOA7, NDC1, NDC80, NDUFA6, NDUFA9, NDUFAF2, NDUFAF4, NDUFB10, NDUFS3, NEDD1, NEIL2, NEIL3, NEK2, NEMP1, NEMP2, NES, NEURL4, NFATC2IP, NFIX, NFKBID, NFYB, NHP2, NICOL1, NIF3L1, NIFK, NKAIN1, NKRF, NLE1, NLN, NME3, NOC2L, NOC3L, NOC4L, NOD1, NOL11, NOLC1, NOM1, NOP14, NOP16, NOP2, NOP56, NOP58, NOP9, NPDC1, NPHP4, NPM1, NPM3, NPRL2, NPTX1, NPY1R, NQO2, NR2C2AP, NR5A2, NRGN, NRM, NRP1, NRTN, NSD2, NSMCE4A, NSUN5, NT5C3A, NTHL1, NTMT1, NUCKS1, NUCLEOLIN, NUDC, NUDCD1, NUDT1, NUDT16L1, NUDT21, NUDT8, NUF2, NUFIP1, NUP107, NUP133, NUP153, NUP155, NUP160, NUP188, NUP205, NUP210, NUP35, NUP37, NUP62, NUP85, NUP88, NUP93, NUP98, NUSAP1, NXPH4, NXT1, ODC1, ODF2, OGG1, OIP5, OPA1, ORC1, ORC3, ORC5, ORC6, OSBPL6, OSGEP, OVOL2, OXNAD1, P2RX4, P2RX5, P3H3, PABPC1L, PACSIN1, PAF1, PAFAH1B3, PAGR1, PAICS, PAQR4, PAQR8, PARD6A, PARP1, PARP2, PARPBP, PASK, PAXX, PBK, PBX3, PCDH10, PCK2, PCLAF, PCMT1, PCNT, PCOLCE, PCOLCE2, PDCD11, PDCD2L, PDCD5, PDE3B, PDHA1, PDSS1, PECR, PEG10, PELP1, PES1, PFAS, PFDN6, PFKM, PGAM5, PGBD5, PGRMC1, PHB1, PHB2, PHF10, PHF19, PHF5A, PHGDH, PHKA2, PHTF2, PIERCE1, PIF1, PIGM, PIGU, PIH1D1, PIK3R4, PIMREG, PINX1, PKIB, PKMYT1, PKN1, PKN3, PLCG1, PLCH1, PLEKHO1, PLK1, PLK4, PLOD3, PLP2, PLXDC2, PMM1, PMPCA, PMS1, PNP, PNPT1, POC1A, PODXL2, POFUT1, POLA1, POLA2, POLD1, POLD2, POLD3, POLE, POLE2, POLE3, POLQ, POLR1A, POLR1B, POLR1E, POLR1G, POLR2I, POLR3G, POLR3K, POMT1, POP7, PPA1, PPAN, PPARGC1B, PPAT, PPIG, PPIH, PPM1G, PPP1R16A, PPP1R26, PPP1R35, PPP2R1B, PPP2R5C, PPP5C, PPRC1, PPT1, PQBP1, PRADC1, PRC1, PRDX3, PRDX4, PRELID1, PRELID2, PRIM1, PRIM2, PRKAR1B, PRKAR2B, PRKDC, PRMT1, PRMT5, PRPF19, PRPF3, PRPF31, PRPF38B, PRPF4, PRPF40A, PRPF6, PRPS1, PRPS2, PRR11, PRR3, PRRC2A, PRSS53, PRXL2B, PSIP1, PSMB2, PSMB3, PSMB6, PSMC3, PSMC3IP, PSMD2, PSMG1, PSMG4, PSRC1, PTBP1, PTCD3, PTDSS1, PTGES3, PTMA, PTMS, PTPN18, PTTG1, PTTG2, PUF60, PUM3, PUS7, PWP2, PYCR1, PYCR2, PYCR3, QPCTL, QSOX2, QTRT2, RAB27A, RAB3IL1, RABEPK, RAC3, RACGAP1, RAD1, RAD18, RAD21, RAD51, RAD51AP1, RAD54B, RAD54L, RADIL, RAN, RANBP1, RASSF8, RAVER1, RAVER2, RBBP7, RBBP8, RBFA, RBL1, RBM25, RBM28, RBMX, RCN2, RCN3, RDH11, RDM1, RECQL4, REEP1, REEP6, RERG, RFC1, RFC2, RFC3, RFC4, RFC5, RFLNB, RFT1, RFWD3, RHEBL1, RHNO1, RIBC2, RIF1, RIPPLY3, RMI1, RMI2, RMND1, RNASEH2A, RNASEH2B, RND2, RNF157, RNF166, RNF26, RPA1, RPA2, RPA3, RPAP3, RPF2, RPL18A, RPL22L1, RPL35, RPL36AL, RPL39L, RPP25, RPP30, RPP40, RPRM, RPS15, RPS19BP1, RPS29, RPS7, RPUSD1, RRM2, RRN3, RRP1, RRP15, RRP7A, RRP9, RTEL1, RTKN, RTN3, RTN4RL2, RUMY2, RUSC1, RUVBL1, RUVBL2, S1PR5, SAAL1, SACK1D, SACS, SAE1, SAFB, SALL2, SAMD1, SAMD11, SAP18, SAP30, SAPCD2, SART1, SART3, SASS6, SAXO6, SCLT1, SCO1, SDC2, SEC23IP, SEH1L, SEMA3D, SEMA4C, SENP3, SEPHS1, SERPINH1, SET, SF3B2, SF3B3, SF3B4, SF3B5, SFI1, SFXN4, SGO1, SGO2, SH3BP1, SHCBP1, SHISA2, SHMT1, SHPK, SHQ1, SIGIRR, SIGMAR1, SIMC1, SIN3A, SIVA1, SKA1, SKA2, SKA3, SKP2, SLBP, SLC16A1, SLC16A14, SLC16A7, SLC19A1, SLC19A2, SLC1A4, SLC1A5, SLC25A10, SLC25A11, SLC25A15, SLC25A19, SLC25A22, SLC25A37, SLC25A4, SLC25A40, SLC27A2, SLC27A3, SLC29A1, SLC29A2, SLC2A4RG, SLC30A3, SLC39A4, SLC39A6, SLC39A8, SLC45A4, SLC46A1, SLC68A1, SLC7A1, SLCO4A1, SLF1, SLFN11, SLIRP, SLIT2, SLITRK4, SLITRK6, SMARCA2, SMARCA5, SMARCC2, SMC1A, SMC2, SMC3, SMC4, SMC6, SMCHD1, SMCO4, SMKR1, SMPD4, SMYD4, SMYD5, SNAPC4, SNRNP200, SNRNP25, SNRNP40, SNRNP70, SNRPA, SNRPA1, SNRPB, SNRPC, SNRPD1, SNRPD3, SNRPF, SNU13, SNX5, SOAT1, SOBP, SORBS3, SORD, SOX2, SPAG5, SPATA33, SPATC1L, SPC24, SPC25, SPDL1, SPIN4, SPINDOC, SPOUT1, SPSB4, SRGAP2, SRM, SRRM1, SRRT, SRSF1, SRSF10, SRSF2, SRSF3, SRSF4, SRSF7, SSB, SSBP1, SSRP1, ST7, ST8SIA4, STIL, STIP1, STK26, STK32C, STMN1, STOX1, STT3A, SULF1, SUPT16H, SUPV3L1, SURF2, SUV39H1, SVIP, SYCE2, SYNCRIP, SYT3, TACC1, TACC3, TAF15, TAF1A, TAF5, TAF6, TARBP2, TARS2, TBC1D31, TBC1D4, TBL1X, TBL3, TCERG1, TCF19, TCF7L1, TCFL5, TCHP, TCIRG1, TCOF1, TCP1, TCTN2, TDP1, TEAD4, TEDC1, TEDC2, TELO2, TENT4A, TERT, TEX264, TEX30, TFAM, TFAP4, TFDP1, TFPI2, THAP4, THOC1, THYN1, TICRR, TIGD3, TIMCC, TIMELESS, TIMM10, TIMM17B, TIMM23, TIMM50, TIPE1, TIPIN, TK1, TLN2, TMA16, TMEM106C, TMEM109, TMEM121, TMEM138, TMEM161A, TMEM177, TMEM201, TMEM26, TMEM38B, TMEM97, TMPO, TMT1B, TMX2, TMX4, TNFRSF25, TNNT1, TNPO2, TOE1, TOMM40, TOMM5, TOMM6, TONSL, TOP2A, TOP3A, TOPBP1, TOR3A, TP53, TP53BP1, TP73, TPI1, TPMT, TPR, TPX2, TRA2B, TRAF2, TRAIP, TRAP1, TRAPPC4, TRERF1, TRIM28, TRIM45, TRIM59, TRIP13, TRMT1, TRMU, TROAP, TSEN34, TSEN54, TSFM, TSLIG3B, TSN, TSPAN13, TSPAN3, TSPAN4, TTC27, TTC38, TTF2, TTI1, TTK, TTLL12, TUBA1B, TUBA1C, TUBB, TUBB4B, TUBG1, TUBGCP4, TUBGCP5, TUFM, TUT1, TXLNG, TXNDC12, TXNL4A, TYRO3, U2AF1, U2AF2, U2SURP, UBA2, UBE2C, UBE2S, UBE2T, UBQLN4, UBR7, UBTF, UCHL5, UCK2, UCKL1, UHRF1, UMPS, UNG, UPF3B, UQCC2, UQCC4, USP1, USP13, USP28, USP37, USP39, USP5, USP51, UTP18, UTP20, UTP4, UTP6, VARS1, VGF, VKORC1, VPS29, VRK1, WBP11, WDHD1, WDR12, WDR18, WDR24, WDR3, WDR4, WDR46, WDR5, WDR62, WDR74, WDR75, WDR76, WDR77, WNT10B, WRAP53, XPOT, XRCC1, XRCC2, XRCC3, XRCC5, XRCC6, XYLB, YBX2, YDJC, YEATS4, YRDC, YWHAH, ZBTB2, ZC3H18, ZDHHC6, ZGRF1, ZMYM3, ZMYND10, ZMYND19, ZNF276, ZNF367, ZNF511, ZNF512B, ZNF534, ZNRD2, ZWILCH, ZWINT

Column: supp_gr.220533.117_Supplemental_File_S5_TP53-regulated_gene_classes.xlsx-Sheet1-Unnamed_22
Caption: Supplemental Material
Genes (249): AARS1, ABHD3, ACACB, ACAT2, ACIN1, ACLY, ACYP1, ALDH1B1, ANAPC4, ANKHD1, ANKRD30BL, ARG2, ARMC9, ASB3, ATF7IP2, ATP5F1A, AXIN2, BCL11B, BLMH, BLOC1S1, BLVRB, C2orf15, CCDC14, CCNL1, CDC42EP5, CDK5RAP1, CKAP5, CLEC11A, CLEC2D, CPNE7, DCLRE1C, DCP1A, DDX1, DHCR7, DHPS, DIAPH2, DLG4, DNAAF10, DNAJC12, DND1, DOC2A, DPH1, ECHDC3, EED, EEF1B2, EIF2S3, ERFE, ESD, ESYT3, EXOC6, EXOSC10, FAM117A, FAM241B, FDPS, FFAR2, FKBP7, FKTN, FTL, GABBR1, GALM, GDPD1, GK5, GNL3L, GOLGA8A, GPR160, GPR68, H4C11, H4C3, HADH, HNRNPA1, HNRNPA1L2, HNRNPA3, HNRNPL, HPF1, HSD17B4, HSD17B6, HTR6, IBTK, ID2, IFT56, IGSF1, IMPDH2, INTS4, IQCB1, IRX4, ISL2, ISOC1, KCNH2, LGMN, LIG1, LIME1, LONP1, LRRC4B, LSM2, LTB4R, MAPK12, MBNL3, MCM3AP, MDH1, METTL17, MPP3, MRE11, MRPL40, MRPS18B, MSTO1, MT1F, MT2A, MTARC2, MVK, NAP1L1, NDUFC2, NDUFS1, NDUFV2, NEIL1, NFKBIZ, NKD1, NKTR, NME2, NOL9, NPFF, NPHP3, NPIPB5, NPR2, NUMA1, NUP214, NUP42, NUP43, NUP58, NXF1, OBSL1, P3H1, PAX5, PAXBP1, PCNA, PCYOX1L, PEX3, PHLDB1, PNISR, PNN, POLR2A, POLR2B, POLR2G, PPCDC, PPFIBP2, PPM1E, PPP1R3C, PPWD1, PRCP, PRDX6, PRIMPOL, PRPF39, PRRT2, PRSS36, RAE1, RANGRF, RBBP4, RBM14, RBM5, RBM6, RHBG, RIPOR3, RPL13, RPL14, RPL15, RPL18, RPL19, RPL21, RPL22, RPL23A, RPL24, RPL26, RPL27, RPL27A, RPL28, RPL29, RPL31, RPL32, RPL35A, RPL36A, RPL37, RPL37A, RPL39, RPL5, RPL7A, RPL8, RPL9, RPLP1, RPRD2, RPS10, RPS11, RPS13, RPS14, RPS16, RPS20, RPS21, RPS23, RPS25, RPS27A, RPS28, RPS3, RPS5, RPS6, RPS8, RPS9, RSKR, SEMA6A, SEPTIN1, SERPINB6, SF3A3, SFPQ, SHMT2, SLC25A3, SLC27A5, SMG9, SQLE, SRR, SRSF6, STRIP2, STXBP1, TBCE, TEX14, TGFBR3L, THOC6, TLCD4, TLE2, TMEM237, TMEM258, TP63, TPP2, TRIT1, TUBD1, UGGT1, UGGT2, UQCC5, VAMP1, VAT1L, VDAC2, VDAC3, VPS35, WNT5B, XPO1, YBX1, ZBTB8B, ZNF300, ZNF326, ZNF692, ZNF711, ZNF714, ZNF789
